Paper: PMC13802250
Source: Rummagene, which extracts columns of genes from supplementary tables. Genes are given as human symbols even where the study used another organism, and not in the table's order.

Column: v1.xml-Table_2-Interactor_Protein
Genes (6): ATP2A2, CADM1, SMPD3, STOML3, TMEM120A, TMEM150C
